Source: Rummagene, which extracts columns of genes from supplementary tables. Genes are given as human symbols even where the study used another organism, and not in the table's order.

Genes (982): AADAT ABCA5 ABCB10 ABCE1 ABRAXAS1 ACAA2 ACAN ACBD3 ACSL4 ACSS2 ACTR3 ADAM10 ADAM17 ADAM23 ADGRG6 AFDN AFG3L2 AGFG2 AGL AGO1 AIFM1 AKAP9 ALG13 ANAPC4 ANHX ANKHD1 ANKRD17 ANKRD31 ANP32A ANP32B ANXA8 AP1S2 AP3D1 AP3M1 AP4E1 APAF1 API5 APLP2 APOO APOOL APP ARHGAP12 ARHGAP20 ARHGAP29 ARHGEF26 ARID1A ARPC5 ASAP1 ASNSD1 ATAD5 ATM ATN1 ATP11C ATP1B3 ATP2B1 ATP6AP1 ATP6AP2 ATP6V0E1 ATRN ATXN2 ATXN3L AUTS2 B4GALT1 B4GALT6 BAIAP2L1 BARHL1 BAZ1B BBS7 BCAP31 BCLAF3 BCOR BEND2 BEX1 BICDL1 BIVM BLTP2 BMPR2 BMS1 BOD1L1 BRCA2 BRD7 BRME1 BTG3 C14orf39 C18orf63 C1GALT1 C1QBP C1R C1orf146 C1orf35 C3orf70 CACNA2D2 CALU CAMK1 CAPRIN2 CARMIL1 CASP7 CCDC122 CCDC152 CCDC6 CCDC73 CCDC93 CCNB3 CCNDBP1 CCNG2 CCNI CCT8 CD2AP CD9 CDC23 CDC25B CDC37L1 CDC42 CDC42SE1 CDC45 CDC5L CDC6 CDK16 CDK2AP2 CDKN2C CECR2 CENPA CENPH CENPN CFDP1 CFL2 CGB3 CHAF1A CHCHD4 CHD3 CHGB CHRAC1 CHRDL2 CHRNA5 CHRNA7 CIAO2A CKAP5 CLASRP CLDN10 CLINT1 CLIP1 CLN5 CLNS1A CLSPN CLSTN1 CMC4 CMPK1 CNKSR2 CNTFR COCH COL17A1 COMMD3 COMMD7 COPB2 COX6A2 COX7B CPD CPSF6 CPVL CREB3L4 CS CSGALNACT2 CST3 CST6 CSTB CT45A10 CT47B1 CT55 CTCFL CTHRC1 CTSA CTSD CTSV CUL4B CYFIP2 DCAF8L1 DCK DDB1 DDHD2 DDOST DDX3X DDX42 DEFB123 DEK DENR DERA DGKQ DHX40 DICER1 DIS3 DKC1 DLD DMC1 DMRT1 DMXL2 DNAJB11 DNAJC1 DNAJC3 DNMBP DOCK7 DPEP2 DPEP3 DPH5 DPH7 DPY19L3 DQX1 DUSP1 DUSP5 DVL1 EBP EEA1 EFCAB13 EGLN1 EGR1 EID1 EIF1AY EIF2A EIF2S3 EIF5B ELP1 ENAH ENO3 ENOX2 EP300 EPB41 EPB41L2 EPB41L4B EPCAM EPOR ERBB3 ERC1 ERP29 ERP44 ESCO2 ESX1 ESYT2 ETFA EXO5 EXOC6 EXT2 EYA3 EZHIP EZR FAM193B FAM50A FAM9A FAM9B FAM9C FANCA FANCD2 FANCE FASTK FBLN1 FBXO11 FBXO4 FBXO47 FBXO5 FCHO2 FCHSD2 FGD6 FHIP1A FHOD1 FLI1 FMR1 FMR1NB FNBP1 FOSB FOXJ2 FOXN2 FXYD5 FZD3 GABRA3 GAGE1 GAGE12J GAL3ST1 GALNT11 GARNL3 GATAD2A GBA1 GCNA GDAP2 GDF9 GDI1 GGCT GGH GINS2 GJC1 GLA GLCE GLMN GNAI1 GNB1 GNPTAB GNPTG GOLGA2 GOLGA7 GPATCH3 GPATCH8 GPC3 GPC4 GRK5 GRN GTF2E1 GTF2E2 GUF1 H1-0 H1-1 H1-10 H1-2 H1-3 H1-4 H2AC20 H2AC8 H2BC11 H2BC14 H2BC15 H2BC21 H2BW1 H3C11 H3C2 H4C13 H4C4 H4C5 HAS3 HAUS3 HAUS5 HBQ1 HCAR3 HCCS HCFC1 HCN3 HDAC2 HDAC6 HDHD2 HEATR5B HELLS HERC5 HERC6 HESX1 HFM1 HIF1A HLA-DPA1 HMG20A HNRNPR HOXC5 HOXC9 HP1BP3 HPRT1 HSD17B10 HSF2 HSPA9 HSPD1 HTATSF1 HUWE1 IARS1 ICE1 ICE2 ICMT IER3IP1 IFI30 IFIT5 IGF1R IGF2BP1 IL13RA1 IL13RA2 IL17RA INCA1 INSM2 INSRR INTS14 IPO7 IQCB1 IQGAP1 IQSEC3 ISOC1 ITFG1 ITM2B ITSN2 JADE1 JADE3 JAM3 JARID2 KANSL2 KAT14 KCNA3 KDM5C KDM5D KDM6A KIF13A KIF1A KIT KLC1 KLC3 KLHL11 KLHL15 KLHL2 KLHL22 KLHL8 KLK8 KMT2A KMT2C KNOP1 KRABD4 KRTAP20-1 L1TD1 LAMC1 LAMP2 LAMTOR1 LAPTM4B LAT LBHD1 LCE2A LCLAT1 LCMT2 LCOR LMAN1 LNX2 LPCAT1 LPCAT2 LRCH2 LRIF1 LRP6 LRRC40 LRRC42 LRRC47 LSM7 LTBP4 LUZP4 M1AP MACF1 MACROH2A1 MAD2L1 MAFF MAGEA10 MAGEA11 MAGEB1 MAGEB10 MAGEB2 MAGEB3 MAGEB6 MAGEC1 MAGEC2 MAGT1 MAJIN MAML1 MAP2K4 MAP3K2 MAP3K5 MAP4K4 MAP7D2 MAPDA MAPKAPK5 MAPRE2 MARK3 MASTL MBTPS2 MCM10 MCM2 MCM3 MCM6 MCM8 MCMBP MCUB MDM2 MDN1 MECP2 MED12 MED13L MED14 MED20 MEGF9 MEI1 MEIOB MEIOSIN MELK METAP1 METTL14 METTL5 METTL8 MFAP2 MFN1 MGA MIF MLANA MMGT1 MND1 MNT MOAP1 MORC4 MPHOSPH10 MPP2 MPZL1 MRE11 MRPL1 MRPL18 MRPL32 MSH2 MTBP MTF2 MTMR1 MTMR14 MTRES1 MX2 MXI1 MYH10 MYO1B MYO5A MYT1L NAA50 NAE1 NANP NAPG NCAPG NCKAP1 NCKAP1L NCOA2 NCOA3 NDUFA1 NDUFS1 NEIL3 NEO1 NETO2 NFAT5 NFIX NIPBL NIT2 NKAP NME1 NMT2 NOL10 NOL11 NOL8 NOLC1 NONO NOP10 NPAP1 NPC2 NPTN NPTX2 NRBF2 NSD1 NSMAF NSRP1 NUCB1 NUCLEOLIN NUDT11 NUP107 NUP210 NUP85 OAT OBI1 OCRL OFD1 OGT ONECUT2 OR3A2 OSBPL11 OSBPL8 OSTC OTUD6A OTULINL P4HA1 P4HA2 P4HA3 PAGE1 PAGE2 PAGE2B PAGE4 PAGE5 PALS1 PANK3 PAPOLG PARN PARP2 PARP3 PASD1 PAX6 PAXIP1 PCBD1 PCED1A PCGF6 PCOLCE2 PCYOX1 PDCD4 PDE12 PDE4DIP PDHA1 PDIA6 PDIK1L PDP2 PDS5A PEG10 PEG3 PELI1 PELI2 PER3 PGD PGRMC1 PHAF1 PHF12 PHF6 PHIP PHRF1 PHTF2 PIDD1 PIGS PIK3CA PIK3CB PIP4P2 PKN2 PLBD1 PLIN2 PLOD2 PNMA5 PNMA6E PNMA6F PNRC1 POLA1 POLA2 POLE2 POLN POLR1F POLR2K POLR3F POLR3K POMK PPIC PPIG PPIL4 PPIP5K2 PPM1B PPP1R14A PPP3CA PPP3R1 PPP6R3 PRAF2 PRAME PRAP1 PRDM7 PRDM9 PRDX1 PRDX4 PRELID1 PRIM1 PRKD2 PRMT3 PRPF19 PRPF39 PRPS1 PRR20G PRR23A PRR23C PRSS38 PRSS41 PRSS50 PSMB9 PSMC6 PSMD1 PSME1 PTK2 PTMS PTP4A3 PTPN12 PTPN2 PUDP PUM3 PWWP2A QDPR RAB12 RAB14 RAB39A RAB41 RAB7A RAC1 RAD21L1 RAD51AP2 RAD54B RAD9B RADX RAMAC RAMP2 RANBP2 RAP1B RAP1GDS1 RAPGEF1 RAPH1 RASA3 RBBP7 RBL1 RBM12 RBM17 RBM28 RBM3 RBM39 RBMX RBMX2 RBP4 RCAN3 RDX REL RESF1 REV3L REX1BD RFC3 RFWD3 RHOB RHOXF1 RIF1 RIMS2 RLIM RNF11 RNF149 RNF2 RNF212 RNF212B RNF216 RNF24 RNF34 RNMT ROCK1 ROCK2 RPGR RPS21 RPS4Y1 RPS6KA3 RPS6KA6 RPS6KB1 RRAGB RRM1 RRM2 RRP12 RRS1 RSF1 RTN4IP1 RUNDC3B RWDD3 S100PBP SAMD4B SCEL SCG3 SCML1 SCML2 SDC1 SDF2L1 SDHC SEC24B SELENOH SEMA4D SENP5 SENP7 SEPHS1 SEPTIN7 SERINC1 SERPINH1 SETD5 SETMAR SF3B3 SFN SFR1 SGCE SH3KBP1 SHPRH SIPA1L2 SKIC3 SKP2 SLBP SLC11A2 SLC12A5 SLC25A36 SLC25A5 SLC29A1 SLC31A1 SLC35F6 SLC38A2 SLC3A2 SLC5A1 SLC5A3 SLC71A2 SLC9A1 SLC9A5 SLK SMAD4 SMARCAD1 SMARCC2 SMC1A SMC1B SMC3 SMCHD1 SMNDC1 SNRNP48 SNRPF SNX12 SNX16 SNX25 SNX5 SNX6 SORL1 SPG21 SPIDR SPO11 SPOPL SPTAN1 SPTBN1 SPTY2D1 SRD5A3 SRPRA SRSF9 SSB SSX1 SSX3 ST6GALNAC6 STAG1 STAG2 STAM STARD7 STARD9 STEAP1 STIM1 STRADB STRIP2 STRN3 STXBP1 STXBP5L SUPT20HL2 SUSD2 SUSD6 SUZ12 SYCP1 SYCP2L TACSTD2 TADA2A TAF11 TAF12 TAF2 TAF4 TAF4B TAF5 TAF7L TAF9B TAOK1 TAOK3 TCEAL9 TCL1A TENT4A TERF1 TEX101 TEX11 TEX12 TEX13C TEX13D TEX15 TEX19 TFB2M TFCP2 TFRC TGS1 THAP11 THOC2 THRA TICRR TIMCC TIPE3 TKTL1 TM9SF3 TMED2 TMEM123 TMEM245 TMEM41B TMEM65 TMX1 TNFSF9 TNIP2 TNS2 TOP2B TOPAZ1 TP53 TP53BP1 TP53BP2 TPM1 TRAK2 TRERF1 TRIM44 TRIP13 TRMT6 TRPM7 TSC22D3 TSEN15 TSPYL2 TSR1 TSR2 TTC13 TTC19 TUBA1C TXLNG TXN U2SURP UBA1 UBA6 UBE2A UBE2Q2 UBP1 UCHL5 UFM1 UGDH UGT1A1 UGT8 UNG UPF3B UQCRHL USP11 USP28 USP6 USP9X USP9Y UTP15 UTP20 UTP25 UTY UXS1 VAPA VAPB VBP1 VCL VCX2 VEGFA VEZT VKORC1 VPS36 WASHC5 WBP4 WDHD1 WDR3 WDR36 WDR44 WDR75 WDR76 WEE1 WHAMM WNK3 WRN XBP1 XIAP XK XPA XPC YEATS2 YIPF6 YTHDF1 YTHDF2 YWHAH YY2 ZBTB33 ZC3H13 ZCCHC17 ZCWPW1 ZDHHC17 ZFAND5 ZFP69 ZFX ZFYVE9 ZGRF1 ZIM2 ZMYND8 ZNF121 ZNF232 ZNF267 ZNF275 ZNF280B ZNF280C ZNF467 ZNF532 ZNF559 ZNF625 ZNF699 ZNF711 ZNF732 ZNF770 ZNF850 ZNHIT6 ZSCAN25 ZSWIM7 ZYG11B
Column: mmc2.xlsx-S-phase_comp_spI-_Sphase-Symbol
Caption: to 0% of the transcriptome (0 Y-linked genes/2,276 genes) for X and Y chromosomes (**Table S1**)  Table S1. List of DEGs enriched in the β-2M−α-6medTHY1−-“S-phase”, spermatocyte I (spI) and spermatocyte II (spII) populations at the spermatocyte I/β-2Mα-6medTHY1−-“S-phase” and spermatocyte II/spermatocyte I cell state transitions according to their chromosomal positions

Genes (1597): AACS ABCC12 ABHD1 ABHD2 ABHD8 ACADS ACAT1 ACBD6 ACKR3 ACOT13 ACR ACRBP ACRV1 ACSBG2 ACSL1 ACSL5 ACSL6 ACTL7A ACTL7B ACTN1 ACTR1A ACTR2 ACTR3C ACTR6 ACTRT2 ACTRT3 ACYP1 ADAD1 ADAM18 ADAM2 ADAM20 ADAM21 ADAM29 ADAM30 ADAM32 ADAMTS3 ADAMTS6 ADCY10 ADGB ADGRL4 ADO ADRA2A AGBL2 AGBL3 AGBL5 AGGF1 AGO4 AGPAT1 AGPAT5 AHCTF1 AHCY AHI1 AHSP AIMP2 AK7 AK8 AKAP12 AKAP14 AKAP19 AKAP3 AKAP4 AKR1C4 ALDH1A2 ALDH9A1 ALKBH7 ALYREF AMDHD2 AMN1 ANKEF1 ANKRD13A ANKRD27 ANKRD30A ANKRD30B ANKRD61 ANKRD7 ANO5 AP1M1 AP2A1 AP2A2 AP2B1 AP4S1 APH1B APOBEC4 APOM APPBP2 AQP5 ARFGAP2 ARHGAP28 ARHGAP35 ARL3 ARL4A ARL4D ARL6IP5 ARL9 ARMC2 ARMC3 ARMH1 ARMH2 ARSA ART5 ARV1 ASAP2 ASB17 ASCC2 ASRGL1 ATF6B ATG4D ATG9A ATL1 ATMIN ATP1A3 ATP1A4 ATP23 ATP2B4 ATP5IF1 ATP6V1F ATP7B ATP8A2 ATP8B3 AURKA AURKAIP1 AURKC AXDND1 B3GALT4 B3GNT5 B4GALNT3 BAG1 BAG2 BAG5 BAG6 BANF2 BARD1 BAZ2B BBIP1 BBOF1 BBS12 BBS9 BCAS2 BCAS3 BCKDHA BCL7C BLZF1 BMERB1 BNC1 BOD1L2 BORCS6 BPNT1 BRDT BTBD1 BTBD16 BTD C10orf120 C10orf53 C10orf62 C11orf16 C11orf71 C12orf42 C12orf56 C15orf61 C16orf82 C16orf86 C16orf95 C19orf18 C19orf47 C1GALT1C1L C1orf105 C1orf141 C1orf185 C1orf56 C1orf94 C20orf144 C20orf96 C22orf15 C22orf23 C2orf68 C2orf78 C2orf81 C2orf92 C3orf22 C3orf38 C4orf17 C4orf46 C5orf52 C6orf52 C7orf57 C8orf48 C9orf153 C9orf43 C9orf57 CAB39L CABCOCO1 CABLES2 CABS1 CABYR CALCOCO2 CAMK4 CAMLG CAPN11 CAPNS1 CAPS2 CAPSL CAPZA3 CAPZB CARD19 CARF CARNMT1 CARTPT CAST CATSPER1 CATSPER3 CATSPER4 CATSPERB CATSPERD CATSPERE CATSPERG CATSPERT CAVIN3 CBLL2 CBLN1 CBY2 CC2D2B CCDC110 CCDC112 CCDC121 CCDC134 CCDC136 CCDC138 CCDC146 CCDC148 CCDC158 CCDC163 CCDC169 CCDC170 CCDC178 CCDC182 CCDC183 CCDC196 CCDC24 CCDC30 CCDC38 CCDC39 CCDC40 CCDC42 CCDC54 CCDC60 CCDC62 CCDC68 CCDC7 CCDC83 CCDC86 CCDC87 CCDC89 CCDC91 CCER1 CCHCR1 CCIN CCNA1 CCNB2 CCT6B CCT7 CD163L1 CD47 CD59 CDC14A CDC14C CDC20B CDC42EP3 CDCA2 CDCA3 CDK14 CDK19 CDK20 CDK5RAP2 CDK7 CDKL2 CDKN3 CDR2 CENPF CEP126 CEP128 CEP152 CEP162 CEP295NL CEP43 CEP57 CEP57L1 CEP63 CEP70 CERS3 CERS6 CETN1 CFAP100 CFAP107 CFAP161 CFAP184 CFAP206 CFAP20DC CFAP210 CFAP221 CFAP251 CFAP263 CFAP276 CFAP299 CFAP36 CFAP43 CFAP44 CFAP45 CFAP46 CFAP52 CFAP53 CFAP54 CFAP57 CFAP61 CFAP65 CFAP68 CFAP74 CFAP77 CFAP96 CFAP97 CFAP97D1 CFAP99 CHCHD5 CHCHD6 CHCT1 CHKA CHST1 CIAPIN1 CIB1 CIB4 CIBAR1 CIMAP1C CIMIP2A CIMIP4 CIMIP6 CIT CKAP2L CLEC12B CLEC16A CLEC9A CLGN CLHC1 CLIC1 CLTCL1 CLU CMTM1 CMTM2 CNBD1 CNBD2 CNDP2 CNN1 CNOT10 CNPY3 COA8 COASY COG8 COIL COL25A1 COMMD8 COPRS COPS4 COPS5 COPS6 COPZ2 COX10 COX11 COX6B2 COX7A2 COX7B2 CPA5 CPS1 CPTP CPXCR1 CRACD CRAT CREB3 CREM CRIP3 CRISP2 CRYBG1 CRYBG3 CSNK2A2IP CSTF1 CSTPP1 CT83 CTNS CTSF CUL1 CUX1 CWC27 CXorf65 CXorf66 CYB5D2 CYB5R1 CYB5R2 CYCS CYLC2 CYLD DACH1 DAD1 DAP DAW1 DBF4 DBI DCAF10 DCAF12 DCAF15 DCAF5 DCAF7 DCC DCDC2 DCP1B DCTN2 DCUN1D1 DCUN1D4 DDI1 DDX20 DDX25 DDX39A DEFB121 DEFB124 DENND2B DENND2D DEPDC4 DEPDC7 DESI2 DEUP1 DGKA DHODH DHX16 DHX30 DHX58 DIXDC1 DKKL1 DLEC1 DLGAP2 DNAAF1 DNAAF10 DNAAF11 DNAAF19 DNAAF3 DNAAF8 DNAH1 DNAH10 DNAH12 DNAH14 DNAH17 DNAH2 DNAH6 DNAH7 DNAH8 DNAI1 DNAI2 DNAI3 DNAI4 DNAI7 DNAJB1 DNAJB12 DNAJB13 DNAJB7 DNAJC27 DNAJC28 DNAJC5B DNAJC5G DNAL1 DNAL4 DNALI1 DNHD1 DNM2 DOC2A DOT1L DPCD DPP7 DPY19L2 DRC1 DRC10 DRC2 DRC3 DRC5 DRC7 DRC9 DRICH1 DUS2 DUS3L DUSP19 DXO DYDC1 DYM DYNC2I1 DYNC2LI1 DYNLRB2 DYNLT2 DYRK3 DYRK4 DZIP1 E2F8 ECI2 ECRG4 EEF1AKMT4 EEF2 EEFSEC EFCAB10 EFCAB11 EFCAB5 EFCAB6 EFHB EFHC1 EIF2B4 EIF3F EIF3G EIF3K EIF4E2 EIF4ENIF1 EIF4G3 EIF5A2 EIF5AL1 ELAC2 ELAPOR1 ELL3 ELMOD3 ELOF1 ELP5 ELP6 EMC3 EMC9 ENKUR ENO1 ENPP1 ENTREP3 EOGT EPPK1 EQTN ERAL1 ERI3 ERICH2 ERICH3 ERICH6 ERICH6B ERO1B ESPL1 ESR2 ESRP2 ETDA ETFRF1 EVA1C EXD1 EXD2 EXOC3 EXOSC4 EYA4 F11R F13A1 FAAH FAAP24 FAHD2A FAM135B FAM163A FAM170A FAM181A FAM184A FAM186A FAM186B FAM187B FAM209A FAM209B FAM216A FAM227B FAM228A FAM228B FAM229B FAM24A FAM24B FAM81B FANCD2OS FANK1 FAR2 FARS2 FBN2 FBXL13 FBXO15 FBXO25 FBXO39 FBXO43 FBXW10 FBXW5 FDFT1 FEZF1 FGF9 FHAD1 FHL5 FIBP FIS1 FLACC1 FLII FLOT1 FMN1 FMO5 FNDC11 FNDC3A FNDC8 FNIP1 FOXD1 FOXG1 FOXK1 FOXM1 FOXN4 FREY1 FSCB FSIP1 FSIP2 FTMT FUZ G0S2 G6PC3 GALNT15 GALNT3 GALNTL5 GAPDHS GARIN1B GARIN2 GARIN3 GARIN4 GARIN5A GARIN5B GARIN6 GCA GEMIN4 GFUS GGA1 GGN GGTLC1 GIT1 GK2 GKAP1 GLB1L GLIPR1L1 GLRX2 GMCL2 GMNN GMPS GNA11 GNG2 GNPAT GOLGA6A GOLGA8S GOLT1A GOT1L1 GPANK1 GPAT3 GPATCH11 GPATCH2 GPR108 GPR137 GPX4 GRAMD1C GRK3 GRK4 GSG1 GSTK1 GSTO2 GSTZ1 GTPBP8 GTSF1L GULP1 GYG1 H1-7 H2AJ H2AP HACE1 HADHA HAGH HDGFL1 HDGFL2 HEMGN HEPACAM2 HEXIM2 HHIPL2 HIF1AN HIP1 HIRIP3 HJURP HK1 HMGB4 HMGCL HMMR HNF4G HOATZ HOOK1 HPS3 HSF1 HSF5 HSFX3 HSPA2 HSPA4L HSPB9 HSPBAP1 HTR7 HVCN1 HYCC1 IAH1 ICAM3 IFNAR1 IFT122 IFT22 IFT27 IFT43 IFT70A IFTAP IGHMBP2 IGSF11 IL13 IL17RD IL4I1 IL5 INO80C INPP4B INSL6 INTS9 IPO13 IPO4 IPO8 IQCF1 IQCF2 IQCF3 IQCF5 IQCH IQCK IQGAP2 IQUB IRAK1BP1 IRGC ISG20L2 ISLR2 ISOC2 ISYNA1 ITPRIP IZUMO2 IZUMO3 IZUMO4 JAKMIP2 JHY JMJD4 JPT1 KAT7 KATNAL1 KATNAL2 KATNB1 KCNU1 KDM4D KHDRBS3 KIAA0586 KIAA0825 KIF15 KIF24 KIF27 KIF2A KIF2B KIF2C KIF5C KIF6 KIF9 KIZ KLC4 KLHDC10 KLHDC3 KLHL10 KLHL41 KNSTRN KPNA2 KPNA5 KPNB1 KRT23 KRT72 KXD1 L3HYPDH L3MBTL4 LACTB2 LAMP3 LANCL2 LAP3 LARP1B LBR LCA5 LCA5L LCP1 LDHAL6A LDHC LECT2 LEKR1 LELP1 LEMD1 LENG1 LEPROTL1 LETM2 LGALS8 LGALSL LHPP LIAS LIAT1 LIN7A LIPE LMO7 LNP1 LPIN1 LRCH1 LRFN2 LRGUK LRIT1 LRR1 LRRC1 LRRC18 LRRC23 LRRC27 LRRC28 LRRC34 LRRC37B LRRC46 LRRC71 LRRC73 LRRC8B LRRC9 LRRCC1 LRRIQ1 LRRIQ3 LRRK1 LRWD1 LTAP1 LURAP1 LY6G6F-LY6G6D LYLDT1 LYPD6B LYRM7 LYZL2 LYZL4 LYZL6 MAGEL2 MAK MAN2C1 MAP3K19 MAP6 MAPK13 MAPKBP1 MAPRE3 MARCHF10 MARCHF11 MARK1 MAST2 MBD1 MCHR2 MDH1B MDH2 MEA1 MECOM MED12L MEIG1 MEMO1 METTL23 MFAP3L MFF MFSD6L MGAT4D MIA3 MIEN1 MINDY1 MINDY2 MISFA MMACHC MMP24-AS1-EDEM2 MMP24OS MMRN1 MNS1 MOBP MOK MON1B MORN2 MORN5 MPC1L MPC2 MPI MPST MRM3 MROH2B MROH8 MRPL27 MRPL34 MRPL38 MRPL43 MRPL47 MRPL51 MRPS15 MRPS17 MRPS25 MRPS31 MRPS9 MRTO4 MS4A14 MS4A5 MS4A6E MTA1 MTHFSD MTIF3 MTMR2 MTNR1A MTO1 MTRF1 MTTP MTX1 MTX2 MVD MXD1 MYBL1 MYCBPAP MYD88 MYG1 MYL6B NAA80 NACA2 NCAPH NCBP2L NDUFA3 NDUFA8 NDUFAF2 NDUFAF3 NDUFAF7 NDUFS7 NECAP2 NEFM NEK10 NEK2 NEK4 NEK5 NELFE NFE2L2 NFS1 NHEJ1 NHERF1 NICN1 NISCH NKAPL NME5 NME8 NMT1 NNT NOL4 NOSIP NPAS2 NPHP1 NPIPB8 NPY5R NR1H2 NRG4 NRIP3 NSMCE1 NSUN5 NSUN6 NTMT1 NUB1 NUDT6 NUP155 NUP210L OAZ1 OAZ3 ODAD1 ODAD2 ODAD3 ODAD4 ODC1 ODF1 ODF2 ODF4 OLAH OPN5 OPTN OR1C1 OSBP2 OSCP1 OSER1 OSGIN2 OXR1 P3R3URF PABPC3 PACRG PACRGL PAF1 PAGE3 PAK2 PAN2 PAOX PAPOLB PAPSS2 PBK PCDH10 PCDH17 PCDHA12 PCDHA3 PCDHB12 PCDHB15 PCDHB2 PCDHB6 PCGF5 PCK2 PCNX3 PCSK4 PCYT2 PDE10A PDHA2 PDILT PDZD2 PDZD9 PEBP1 PEBP4 PENK PEX11A PEX19 PFDN4 PFDN6 PFKP PFN4 PGAM2 PGAP6 PGBDF PGK2 PGP PHC2 PHGDH PHKG2 PHOSPHO1 PHYH PHYHIPL PIAS4 PICK1 PIERCE1 PIGV PIH1D1 PIH1D2 PINK1 PIP4P1 PIP5K1B PIP5K1C PISD PIWIL1 PJVK PKD2L2 PKDREJ PKNOX1 PLA2G6 PLAAT1 PLAAT3 PLAAT5 PLAC8L1 PLBD2 PLCZ1 PLEKHJ1 PLEKHM2 PLIN3 PLK1 PLK2 PLPPR4 PMFBP1 PMM1 PNMA1 PNMA8A POC1A POLH POLL POLR2E POLR2I POM121L12 POM121L2 POPDC3 POTEA POTED POTEF POTEH POU5F2 PP2D1 PPA2 PPFIA2 PPFIBP2 PPIL6 PPP1CC PPP1R11 PPP1R1C PPP1R2B PPP1R36 PPP1R42 PPP1R7 PPP2R1B PPP2R3C PPP3CC PPP3R2 PRCP PRICKLE1 PRKAA1 PRKAB1 PRKACA PRKACG PRKCD PRKN PRM2 PRM3 PRMT2IP PROCA1 PROK2 PROM1 PROSER3 PRPH PRPS1L1 PRR30 PRRC2A PRRT3 PRSS54 PRSS58 PSMA4 PSMA6 PSMB3 PSMB6 PSMC4 PSMD3 PSMD8 PSME4 PSMG1 PSORS1C1 PSTK PTBP3 PTDSS2 PTGER4 PTPMT1 PTPN21 PTRHD1 PTTG1 PXYLP1 R3HDM1 RAB11FIP5 RAB13 RAB4A RABIF RAE1 RAI14 RALGPS2 RANGAP1 RANGRF RASGEF1C RBM12B REC114 REDIC1 REEP3 REEP4 REEP6 RETREG1 RFC1 RFESD RFPL4B RFX2 RFX3 RGCC RGS22 RGSL1 RHBDD2 RHOBTB1 RIBC2 RIIAD1 RIOK2 RIOK3 RMDN2 RMND1 RMND5B RNF113B RNF114 RNF126 RNF133 RNF148 RNF151 RNF157 RNF20 RNF217 RNF32 RNF6 RNF8 RNFT1 RNPEP ROPN1B ROPN1L RPGRIP1 RPGRIP1L RPL10L RPL22L1 RPP38 RPS15A RPUSD3 RSPH14 RSPH6A RSPH9 RTF1 RTF2 RUSC2 RUVBL2 S100A10 SAMD13 SAMD15 SAMD4A SAV1 SAXO1 SAXO2 SAXO4 SAXO6 SAYSD1 SCAND3 SCARB1 SCARB2 SCCPDH SCP2D1 SCUBE1 SDHAF3 SDHAF4 SEL1L2 SEPTIN12 SERPINB5 SESN3 SFMBT1 SFXN4 SGK1 SGPP1 SGTA SH3GL3 SH3GLB1 SHARPIN SHISA5 SIDT2 SIGLECL1 SIGMAR1 SIMC1 SIRPD SLC13A3 SLC1A5 SLC22A16 SLC25A10 SLC25A2 SLC25A24 SLC25A28 SLC25A31 SLC25A35 SLC25A52 SLC26A8 SLC2A14 SLC2A5 SLC2A8 SLC30A3 SLC31A2 SLC34A2 SLC37A1 SLC39A3 SLC45A4 SLC49A3 SLC51B SLC5A2 SLC6A16 SLC6A2 SLC7A1 SLC7A7 SLC9A2 SLC9B1 SLC9C1 SLC9C2 SLCO3A1 SLCO6A1 SLPI SMAP2 SMARCA2 SMCP SMG7 SMIM19 SMIM2 SMIM22 SMKR1 SMPD2 SNAP91 SNRPG SNUPN SNX11 SNX14 SOFU1 SOS1 SOX30 SOX6 SP110 SPA17 SPACA1 SPACA3 SPACA4 SPACA7 SPACDR SPAG1 SPAG16 SPAG17 SPAG5 SPAG6 SPAG8 SPAM1 SPANXB1 SPANXN3 SPANXN4 SPANXN5 SPATA16 SPATA17 SPATA18 SPATA19 SPATA20 SPATA24 SPATA3 SPATA31C2 SPATA31F1 SPATA31F3 SPATA32 SPATA33 SPATA4 SPATA6L SPATS1 SPDYA SPDYE4 SPEF2 SPEM1 SPINK2 SPMIP1 SPMIP2 SPMIP3 SPMIP4 SPMIP5 SPMIP6 SPMIP9 SPPL2B SPSB4 SPTBN2 SPZ1 SRPK1 SRPK2 SRRM5 SRRT SSMEM1 SSNA1 SSR3 SSX2IP ST3GAL3 ST6GALNAC2 ST7L STAP1 STARD10 STARD6 STAT1 STAT4 STAT5B STK11 STK31 STK32C STK33 STK39 STKLD1 STON1-GTF2A1L STOX1 STPG1 STPG4 STRADA STX18 STX8 STYXL1 SUDS3 SUFU SUN3 SUN5 SURF2 SWT1 SYCE1L SYMPK SYNRG TANK TAPT1 TBATA TBC1D12 TBC1D21 TBC1D32 TBCEL TBK1 TBL2 TBPL1 TCF4 TCP10L TCP11 TDRD1 TDRD10 TDRD5 TDRD6 TEKT1 TEKT2 TEKT3 TEKT5 TENT5C TESMIN TEX13A TEX2 TEX26 TEX29 TEX35 TEX36 TEX38 TEX44 TEX47 TEX48 TEX50 TEX51 TEX55 TFIP11 THG1L THTPA TIMD4 TJP2 TKTL2 TLCD3B TM4SF4 TMC7 TMCO2 TMCO5A TMEM120A TMEM190 TMEM202 TMEM210 TMEM217 TMEM219 TMEM225 TMEM225B TMEM232 TMEM239 TMEM247 TMEM254 TMEM270 TMEM31 TMEM35B TMIGD3 TMPRSS12 TMX4 TNFAIP3 TNP1 TOB1 TOM1 TOMM20L TOMM34 TP53I3 TP53TG5 TPD52L3 TPK1 TPP2 TPPP2 TRAM2 TRAPPC12 TRAPPC4 TRIM13 TRIM14 TRIM36 TRIM55 TRIM6 TRIM61 TRIM69 TROAP TSACC TSBP1 TSGA10 TSGA13 TSKS TSNAXIP1 TSPAN1 TSPAN16 TSPAN19 TSSK1B TSSK4 TSSK6 TSTD1 TTBK2 TTC12 TTC21A TTC23L TTC29 TTC39B TTC39C TTC6 TTI2 TTK TTLL11 TTLL13 TTLL2 TTLL5 TTLL6 TTLL9 TUFM TXLNB TXNDC16 TXNDC2 TYMS TYSND1 UAP1 UBALD2 UBAP1 UBE2U UBL4B UBQLN3 UBR5 UBXN10 UBXN11 UBXN6 UFSP2 ULK4 UNC79 UQCC1 UQCRC1 UQCRC2 USP2 USP4 USP44 USP5 USP53 USP6NL VAMP8 VAV3 VCF1 VPS25 VPS28 VPS35L VPS52 WBP2 WBP2NL WDR27 WDR31 WDR48 WDR53 WDR54 WDR87 WDR88 WDR93 WDR97 WFDC3 XRCC4 XRRA1 YBEY YBX2 YPEL1 ZBBX ZBED11 ZBTB32 ZC2HC1B ZC2HC1C ZC3H11D ZC3H12C ZC3HC1 ZCCHC13 ZCCHC14 ZDHHC19 ZDHHC2 ZDHHC23 ZDHHC5 ZFAND4 ZFHX2 ZFHX4 ZFPL1 ZKSCAN4 ZKSCAN5 ZKSCAN7 ZMYM4 ZMYND10 ZMYND12 ZMYND15 ZNF148 ZNF165 ZNF233 ZNF300 ZNF329 ZNF385D ZNF391 ZNF428 ZNF474 ZNF485 ZNF487 ZNF546 ZNF57 ZNF577 ZNF578 ZNF585A ZNF596 ZNF608 ZNF644 ZNF683 ZNF689 ZNF692 ZNF782 ZNF821 ZNF846 ZNF91 ZNRF4 ZPBP ZSWIM2 ZWILCH
Column: mmc2.xlsx-spI_comp_spI-_Sphase-Symbol

Genes (1189): ABCA1 ABCA2 ABCB7 ABCC10 ABCG2 ABHD1 ACAT1 ACBD3 ACSL1 ACTL6A ACTL7A ACTR1A ACTR3C ACTR5 ADAD2 ADAM22 ADAM23 ADGRG2 ADIG ADRB2 AEBP2 AGAP2 AGBL2 AGO1 AGPAT5 AHCTF1 AHCY AHNAK2 AHR AIF1 AK1 AK8 AKAP14 AKAP3 AKIRIN2 AKNAD1 AKR1B1 AKR1C4 AKR1D1 AKTIP ALDH3A1 ALKBH5 ALOX12 ALYREF AMPD3 ANKEF1 ANKLE2 ANKRD13A ANKRD26 ANKRD7 ANXA4 ANXA7 AP1S2 AP2A1 AP2B1 AP4E1 AP4M1 APBA3 APCDD1 APH1A AQP5 AQP7 ARFGAP2 ARHGAP1 ARHGAP12 ARHGAP15 ARHGAP25 ARHGAP28 ARHGAP31 ARHGAP39 ARHGDIB ARID3A ARL4C ARL6 ARPC5 ARRDC5 ASB17 ASB9 ASCC3 ASF1B ASRGL1 ASTE1 ATF6 ATL1 ATOSA ATP1A3 ATP1B3 ATP2A2 ATP4A ATP6AP1 ATP6AP2 ATP6V1F ATRX AUNIP AZGP1 B4GALT1 B4GALT6 BAG1 BAG2 BAG6 BANK1 BBOF1 BCAS2 BCKDK BCL6 BEX1 BHLHE40 BICDL2 BID BLMH BLTP2 BOC BPIFA3 BPNT1 BRCA2 BRD7 BRIX1 BSPRY BST2 BTRC C11orf65 C12orf42 C19orf33 C1GALT1C1L C1RL C1orf56 C2orf66 C2orf68 CA4 CABCOCO1 CAGE1 CALD1 CAMLG CANX CAP1 CAP2 CAPZA3 CARF CASP1 CASP10 CASP7 CATSPER1 CATSPER3 CATSPERH CATSPERQ CAVIN4 CBFA2T3 CCDC117 CCDC14 CCDC146 CCDC148 CCDC152 CCDC196 CCDC197 CCDC38 CCDC42 CCDC7 CCDC71L CCDC82 CCDC83 CCL4L2 CCL5 CCN2 CCNB3 CCNT2 CCP110 CCT6B CD163 CD2 CD247 CD27 CD300E CD34 CD3E CD46 CD52 CD55 CD58 CD59 CD69 CD74 CDC14C CDC45 CDC6 CDC7 CDCA3 CDHR5 CDK16 CDK20 CDKL2 CDKN2C CDSN CEACAM5 CENPU CEP41 CEP78 CFAP157 CFAP251 CFAP36 CFAP54 CFDP1 CFP CHD3 CHD5 CHRNA5 CHST12 CHST14 CHSY1 CIAPIN1 CIB1 CIMIP2A CIRBP CLCA2 CLDND2 CLEC3B CLIP1 CLN5 CLSTN1 CMC4 CMTM6 CNOT12 COL1A1 COL3A1 COL4A5 COL6A2 COMMD3 COPA COPRS COQ3 CORO1A COX6A2 COX7B2 COX8A COX8C CPS1 CPSF3 CPVL CRABP2 CRAT CREB5 CREBBP CRISP3 CRYBG1 CSF2RA CSGALNACT2 CSMD3 CSNK2A2IP CT45A10 CTBS CTSB CTSF CTSO CTSV CTTN CTXN2 CUL4A CUL5 CUX1 CXCL14 CXXC4 CYLD CYP2S1 CYRIA CYTH3 DAAM2 DAZAP2 DBF4 DBP DCAF10 DCAF16 DCAF17 DCC DCLK2 DCP1B DCTN1 DDA1 DDHD1 DDIT3 DDIT4 DDX18 DDX42 DDX46 DDX52 DEFB119 DEGS2 DENND2D DENND4B DEPDC1B DEPDC7 DESI2 DGKE DHX30 DHX36 DIAPH2 DIS3 DLEC1 DLG1 DLGAP2 DMRTB1 DNAAF11 DNAAF5 DNAAF6 DNAAF8 DNAH5 DNAH8 DNAI1 DNAI7 DNAJB13 DNASE1L1 DNTTIP2 DOCK5 DOCK9 DPH2 DPP4 DPP9 DPPA4 DQX1 DRAM1 DRAM2 DRC1 DRC10 DRC11 DRC3 DSG2 DSN1 DUSP10 DUSP21 DUSP3 DYDC1 DYNC1I2 DYNC2H1 DYNC2I1 DYNLT2 DYRK1A DYSF E2F8 EDC4 EEF1AKMT4 EFCAB7 EFCAB9 EGLN1 EIF1 EIF2S1 EIF3B EIF4G2 ELMO1 ELOA2 ELOB ELOVL1 ELOVL2 ENKUR ENPP1 EPB41L2 EPB41L5 EPHA1 EPHB2 EPS15 EPS8 EQTN ERBB3 ERP44 ERV3-1 ESR2 ETAA1 EVI2B EVI5L EXD1 EXOC5 EXOC6 EXOSC7 EYA3 EZH2 F11R F2R FAAP24 FAM120AOS FAM135B FAM149B1 FAM181A FAM193A FAM193B FAM209A FAM228A FAM24B FAM50A FAM9A FBF1 FBLN5 FCHSD2 FCMR FEZF1 FFAR2 FGF8 FHL5 FHOD1 FLG2 FLOT1 FNBP1 FNDC3B FNIP1 FOXD1 FOXM1 FOXN2 FREY1 FRMD4B FRMPD3 FRRS1L FSCB FSIP1 FSTL5 FTL G0S2 GAGE1 GALK1 GALNS GALT GAN GAPVD1 GARIN5B GAS6 GBP2 GCH1 GDF7 GDI1 GGT7 GJB3 GJB6 GLT1D1 GLT6D1 GLT8D2 GNA13 GNL1 GOLGA6A GPAA1 GPATCH11 GPR108 GPR155 GPR174 GPR37 GPSM3 GPX3 GPX4 GPX5 GRAMD2A GRHL1 GRK2 GRK6 GRSF1 GSTK1 GTF2H2C GTF3A GZMA H1-0 H1-1 H2AC20 H2AJ H2BC21 H2BW1 H3C2 HACE1 HAGH HARBI1 HBEGF HCAR2 HEATR5B HEBP2 HEG1 HEPACAM2 HIRIP3 HLA-DQA1 HMG20A HMGB4 HMGN4 HNRNPA0 HNRNPAB HOXC9 HOXD9 HPGD HR HSBP1L1 HSP90B1 HSPA14 HSPA1L HSPA2 HSPA9 HSPB3 HSPB8 HSPB9 HSPD1 HTATSF1 HTR2B ICAM3 ICE1 IDH2 IER3 IFIT5 IFITM5 IFNAR2 IFNG IFT140 IFT38 IFT70A IFT81 IGF2R IGFBP3 IGFBP5 IGSF6 IL2RB IL32 IL3RA IL5 IMP3 IMPA1 IMPA2 INPP4B INSM2 INSRR INTU IQCF1 IQCF2 IQGAP2 IRF9 IRX3 ISG15 ISOC1 ITPR3 ITPRID2 JARID2 JMJD1C JUND KANSL1L KAT2B KBTBD3 KCNJ9 KCNMA1 KDELR2 KDM1B KDM2A KIAA0930 KIAA1586 KIF14 KIF17 KIF21A KIF24 KIF27 KIF2A KIF5C KLF10 KLF3 KLHDC3 KLHDC8A KLHL41 KLHL7 KLRG1 KMT2A KMT2C KMT2D KMT5B KPNA3 KPNB1 KPRP KRABD1 KRT13 KRT36 L3HYPDH LACRT LAMA4 LAMP2 LAPTM4B LARP1B LCA5L LDB3 LGALS3BP LILRB3 LIMCH1 LIN9 LIPE LIPK LIPM LIPN LMAN1 LMF1 LMNB1 LOC400499 LPCAT1 LRFN2 LRG1 LRGUK LRIF1 LRIT1 LRP1 LRR1 LRRC25 LRRC49 LRRC9 LRRFIP1 LRRFIP2 LRRTM3 LRTM1 LSM6 LSM7 LSR LTAP1 LTB LTBP1 LTV1 LUC7L3 LXN LY6D LYVE1 MAGEB10 MAK16 MALT1 MAN1A1 MAP2K4 MAP3K1 MAP3K19 MAP4K2 MAP7D2 MAPK7 MAPKBP1 MARCHF10 MARCHF6 MARVELD1 MAST2 MB MBD1 MBD5 MBTPS2 MCL1 MCM2 MCM5 MCM7 MCMBP MDH2 MED31 MED4 MEIG1 MEIOSIN MFAP4 MFSD6L MGAT4C MGAT4D MGAT5 MICU1 MISFA MLH3 MLLT10 MLLT3 MME MMP24-AS1-EDEM2 MMP24OS MNT MOB1A MORC1 MORC2 MORN1 MPHOSPH10 MPND MPZ MRPL20 MRPL28 MRPS10 MRPS15 MRPS17 MRPS21 MRPS31 MRPS5 MS4A5 MS4A6E MSN MTCH1 MTUS2 MUC21 MXD1 MYBL2 MYCBPAP MYCL MYG1 MYH11 MYL3 MYL6B MYO3B MYO5C NAALAD2 NAB1 NAE1 NCOA1 NCSTN NDRG2 NDUFA1 NDUFV1 NEB NECAP2 NEIL3 NEXN NFIX NFKBID NIN NME1 NME8 NMNAT3 NMT2 NOL9 NONO NPAP1 NPAS2 NPPA NRAP NRG4 NRIP3 NSD2 NSMAF NUCB1 NUDT6 NUF2 NUP214 NUPR2 OBSCN ODF4 OLAH OLR1 OPTN OR1C1 OR3A2 ORC1 OSCAR OSER1 OTUD7B OXR1 P2RX1 P2RY10 P4HA3 PABPC3 PACRGL PAGE2B PAGE3 PANX1 PANX2 PAPOLB PARD3 PARN PARP3 PARP4 PARP8 PAX5 PBX2 PCDH19 PCDHB12 PCED1A PCGF5 PCNX3 PCNX4 PDCD2L PDCD7 PDGFA PDIA4 PDIK1L PDZD2 PDZRN4 PEBP4 PECAM1 PENK PER3 PEX5L PFDN1 PFDN2 PFN4 PGAM5 PGD PHF3 PHIP PIGF PIGO PIK3C3 PIK3CD PIP4P2 PISD PITPNC1 PJVK PKD2 PLAC8L1 PLBD2 PLD2 PLEKHA5 PLEKHM2 PLEKHN1 PLIN3 PLP2 PMM1 PMP22 POLE3 POLR2K POLR2L POPDC3 POSTN POTEH PPA1 PPAT PPDPF PPFIBP1 PPL PPM1K PPP1CC PPP1R11 PPP1R9A PPP6R3 PRAME PRCP PRDM14 PRDX2 PRDX3 PREP PRKACG PRKAG2 PRKCZ PRKD3 PROS1 PRPF8 PRPS1L1 PRR16 PRR20G PRR23B PRSS37 PRSS58 PRSS8 PSMB1 PSMB8 PSMC4 PSMC5 PSORS1C2 PTBP2 PTGS2 PTP4A3 PTPA PTPN21 PTPN22 PTPRC PTPRE PTPRZ1 PTRHD1 PYY QRFPR QRICH2 RAB12 RAB39A RAB3D RAB3IL1 RAB3IP RAB6A RAB7B RABIF RAD54L RADX RALBP1 RALGDS RALGPS2 RALYL RAMP2 RAPGEF3 RARG RASA1 RASA3 RASSF8 RBBP7 RBFOX3 RBPJ RCN2 RCOR3 REEP4 REEP5 REPS1 REX1BD RFC4 RFWD3 RFX3 RGS1 RHOT2 RIBC1 RIF1 RIIAD1 RIOK1 RIOK3 RMND5B RND3 RNF103 RNF13 RNF217 RNF24 RNF4 RNF40 RNFT1 ROPN1L RPL5 RPP38 RPS17 RPS23 RPS5 RPS6KA5 RRP15 RSPH10B2 RTF1 RTL5 RTN3 RTN4IP1 RXYLT1 S100A9 S1PR5 SALL3 SARAF SASH3 SBNO2 SCARB2 SCCPDH SCMH1 SDC1 SDCBP SDF2L1 SEC24A SECTM1 SELENON SELENOS SELENOW SEMA4C SEPHS1 SERINC5 SERPINH1 SETBP1 SETD7 SGPP1 SH3BGRL SH3GL3 SHBG SHFL SHMT2 SHROOM4 SIMC1 SIRPA SIRT1 SIVA1 SKA1 SLC19A2 SLC1A5 SLC25A23 SLC25A36 SLC25A52 SLC44A1 SLC49A4 SLC4A1AP SLC5A6 SLC6A2 SLC6A6 SLIRP SLITRK6 SLMAP SMAD6 SMARCA5 SMC3 SMIM22 SNAI2 SNRK SNRNP40 SNX14 SNX27 SOAT2 SOCS3 SORL1 SOX30 SPA17 SPACA3 SPACA4 SPACA7 SPATA22 SPIDR SPINT1 SPMIP2 SPMIP4 SPPL2B SPRR1A SPRR1B SPRR3 SPSB1 SRGN SRP72 SRRM2 SRSF10 SSC5D SSH3 SSR2 ST3GAL4 ST6GALNAC4 STARD6 STAT6 STK25 STK32B STON1-GTF2A1L STRADA STX10 STXBP5L SUFU SUMF2 SUN3 SUSD2 SUZ12 SVIL SYCE3 SYCP2 SYK TACSTD2 TAF7 TAF7L TAS2R20 TCEAL4 TCEAL7 TCEAL9 TCF7 TEKT3 TEKTL1 TENM3 TENT5A TEX101 TEX15 TEX2 TEX47 TEX55 TFRC TGM1 TGOLN2 TGS1 THG1L TICAM1 TIMD4 TIMP1 TLR3 TMBIM4 TMCO2 TMEM150A TMEM18 TMEM191C TMEM42 TMEM43 TMEM45A TMEM45B TMEM69 TMEM88 TMF1 TMPRSS11B TMPRSS11D TMTC4 TMX4 TNFAIP3 TNFAIP8 TNFRSF25 TOMM34 TOP2A TOPBP1 TPK1 TPP1 TRADD TRAPPC3 TRAPPC4 TRIB1 TRIM14 TRIM17 TRIM21 TRIM36 TRIM42 TRIM47 TRMT61B TRMU TROAP TRPV2 TSLIG3B TSPAN16 TSPYL5 TTC21A TTC23L TTC29 TTN TUBB4B TUBE1 TXLNB TXLNG TXNDC11 TXNDC16 TYK2 UBA6 UBE2D1 UBE2J2 UBE2L6 UBE2Q2 UBQLNL UBR4 UBTD2 UBXN11 UBXN6 UFM1 UGT8 ULK1 UMPS UNC93B1 UNG UNKL UPF3A UQCRHL USP15 USP27X USP28 USP35 USP37 USP40 USP5 UTP18 UTP4 UVRAG VAMP8 VASP VAV3 VCAN VCX2 VIM VKORC1 VPS25 VPS28 VPS35L VRK3 VSIG10L WAS WASF2 WBP2 WDR36 WDR38 WDR45 WDR48 WDR53 WDR97 WEE1 WFDC11 WFDC3 WIPF1 WLS WNT10B WWC3 XCL2 XPC YARS2 YPEL2 YWHAB ZBED1 ZBED6 ZBTB33 ZBTB48 ZBTB7B ZCCHC4 ZCRB1 ZCWPW1 ZDHHC17 ZDHHC3 ZDHHC6 ZFAND5 ZFPM1 ZMIZ1 ZMYND15 ZMYND19 ZNF10 ZNF19 ZNF239 ZNF280B ZNF300 ZNF354B ZNF438 ZNF446 ZNF474 ZNF507 ZNF524 ZNF596 ZNF625 ZNF638 ZNF652 ZNF677 ZNF699 ZNF710 ZNF732 ZNF74 ZNF750 ZNF773 ZSCAN25 ZSWIM8 ZYG11B
Column: mmc2.xlsx-spI_comp_spII-spI-Symbol

Paper: PMC9023810 (part 1 of 3)
